Paper: PMC11917417
Gene lists read by software from the paper's tables and supplementary files (Rummagene). Names were converted to human gene symbols, whatever the organism studied; row order is not kept.

Column: ab-24-0347.nxml-Table_3-Gene_name
Genes (6): GRB10, POU1F1, HOXA10, IGF1, BMP10, IGF2
